Paper: PMC9076915 (part 3 of 4)
Source: Rummagene, which extracts columns of genes from supplementary tables. Genes are given as human symbols even where the study used another organism, and not in the table's order.

Column: 41523_2022_428_MOESM5_ESM.xlsx-all_variants_final_germline2_tx-Unnamed_17
Caption: mutations and copy number alterations responsible for the observed transcriptomic changes (Supplementary data files **4**)  Supplemental data set 4
Genes (983): AADAC, AASS, ABCA13, ABCA2, ABCA4, ABCA8, ABCA9, ABCC1, ABCC10, ABCC8, ABCD1, ABI3, ACACB, ACAP1, ACSL1, ACTB, ACTR3B, ADAMTS12, ADAMTS20, ADAMTS7, ADAR, ADD1, ADD2, ADD3, ADGRA1, ADGRG2, ADGRG4, ADRB2, AFF2, AGFG1, AGO2, AGO3, AHCTF1, AKAP1, AKAP13, AKAP9, AKNA, ALDH1L2, ALOX12, AMOT, AMTN, ANK2, ANKK1, ANKMY2, ANKRD34B, ANKRD36C, ANKRD45, ANKS3, ANKUB1, ANXA13, AP1G1, AP2A2, AP3M1, AP5Z1, APBA3, APC, APLP1, APOBR, APOF, APP, AQP7, ARFGAP3, ARHGAP10, ARHGAP6, ARHGAP9, ARHGEF10, ARHGEF25, ARID1A, ARMCX4, ARMH3, ASAH1, ASAP1, ASB11, ASIC3, ASMT, ASXL2, ATAD2B, ATAD5, ATCAY, ATE1, ATF6B, ATG2B, ATL1, ATM, ATP1A2, ATP1B3, ATP2A2, ATP4A, ATP6V0A2, ATP6V1B2, ATXN7L1, B3GNT9, BBS10, BCL2L11, BDNF, BHLHE41, BPIFB4, BRCA2, BRMS1, BSN, BTNL2, C1orf198, C2, C2orf78, C4orf50, CACNA1C, CACNA1F, CACNA1I, CACNA2D1, CACNA2D3, CADPS2, CAGE1, CAMTA2, CAP1, CAT, CBFA2T3, CBFB, CBX2, CBX4, CCDC18, CCDC188, CCDC27, CCDC74A, CCDC85A, CCDC88C, CCDC93, CCL7, CCNB3, CCT8L2, CD2AP, CD33, CDC25A, CDC27, CDC42BPA, CDCA2, CDH1, CDH18, CDH6, CDK11A, CDKN1B, CDR2, CDT1, CEACAM1, CEP164, CEP170, CEP295, CEP76, CETP, CFHR4, CHD1, CHKB, CHL1, CHST11, CLASP1, CLEC18B, CLEC1A, CLEC3A, CLK1, CNGA3, CNPY2, CNST, CNTNAP5, COG3, COL11A1, COL12A1, COL22A1, COL4A4, COL5A1, COL6A1, COL6A3, COL7A1, COQ5, CPAMD8, CPLANE2, CPLX1, CPOX, CRHR1, CRIM1, CRISP3, CROCC, CRTC3, CS, CSDC2, CSMD1, CSMD2, CTNNA2, CTNNB1, CTNND2, CUL2, CUL3, CUL9, CUX1, CUX2, DAAM1, DARS2, DBN1, DCAF1, DCAF4L2, DCAF8L1, DCLK3, DCLRE1A, DDX17, DDX53, DEPDC4, DEPDC5, DHRS13, DHRS7C, DHX57, DIAPH2, DICER1, DIP2B, DIP2C, DLAT, DMAC2, DMKN, DMRTC2, DNAAF11, DNAH17, DNAH2, DNAJA2, DNAJC7, DOT1L, DPP6, DPPA2, DRC3, DRC9, DRD5, DSCAM, DSEL, DSG3, DUT, DYNC1H1, DYNC2H1, DZANK1, DZIP1, ECE2, ECHDC3, EFHC2, EGFL6, EHBP1, EIF2AK4, ELAPOR1, ELMO1, ELOA2, EMILIN1, EMILIN2, ENPP3, ENPP6, EPB42, EPHA6, EPHA7, EPHX3, EPN3, EPX, ERAP2, ERBB2, ERBIN, ESAM, ESYT3, ETNK2, EVI5L, EXOC3, F2, FAHD2A, FAM120A, FAM135B, FAM13B, FAM185A, FAM47A, FAM90A1, FANCI, FAR1, FARP2, FASTK, FAT3, FBN2, FBN3, FBXO10, FBXO15, FBXO16, FBXO17, FBXO32, FCRL1, FDXACB1, FEM1B, FER1L6, FGF21, FHIP1A, FKBP6, FLNA, FLNC, FNBP4, FOXA1, FOXB2, FOXE1, FOXE3, FOXK2, FOXQ1, FRG1, FRG2B, FRMPD1, FSIP2, FSTL1, FTO, FUT5, FYB2, FZD10, FZD9, GABBR1, GABBR2, GABRA4, GAD2, GADL1, GAL3ST3, GALNT16, GALNT5, GALNT8, GAPDH, GATA3, GDF7, GET4, GIT2, GJB3, GLI1, GLI3, GNAO1, GNRHR, GP5, GPATCH1, GPC3, GPR108, GPR137B, GPR162, GPR183, GPR31, GPR65, GPRASP3, GPRIN3, GPSM1, GREB1L, GRID2IP, GRIK4, GRIK5, GRM7, GSN, GSTM5, GSTO1, GTF2IRD1, GTF3C4, GUCY1A2, H2BW1, HABP4, HADHA, HADHB, HAO2, HAUS5, HAUS7, HBG2, HCN1, HDAC5, HDAC6, HDC, HEG1, HELQ, HEPACAM, HERC1, HERC6, HERPUD1, HJURP, HK3, HMCN2, HMGB4, HMOX1, HNF4A, HNRNPK, HOOK1, HOXB8, HP1BP3, HSBP1L1, HSPA4L, HSPA8, HSPG2, HUWE1, HYAL4, IGF1R, IGHMBP2, IGSF11, IL12RB1, IL20RB, IMPG1, INO80D, INPP5B, INPP5D, INPP5E, IPO8, IREB2, IRF3, IRF7, IRX4, ISCU, ISM2, ITGA10, ITGA5, ITGB4, ITPR1, ITPR3, ITPRID2, ITPRIPL2, JAG1, JMJD1C, KCNA6, KCNAB3, KCND2, KCNG4, KCNH8, KCNT1, KCNV2, KIAA0825, KIAA0930, KIAA2013, KIF1B, KIF21A, KIF26B, KIF4A, KIFAP3, KIT, KLC2, KLF16, KMT2B, KMT2C, KPNA6, KRT1, KRT6C, KRT85, KRTAP2-2, KRTAP9-4, KSR2, L1TD1, L3MBTL3, LAMA2, LAMC2, LAMC3, LARGE2, LATS1, LCA5L, LCORL, LDB2, LHFPL2, LILRB1, LILRB3, LIN9, LINGO4, LMO4, LRIG2, LRP1, LRP1B, LRP2, LRPPRC, LRRC26, LRRC37B, LRRC7, LRRC8E, LRRCC1, LRRD1, LRTM3, LTB4R, LTC4S, MAB21L3, MADD, MAEA, MAN2A1, MAN2B2, MANBA, MAP1B, MAP2K7, MAP3K1, MAP3K15, MAP3K6, MAP4, MAP4K5, MAPK11, MAPK12, MARCHF1, MARK2, MATN2, MBOAT7, MCF2, MCM3, MED16, MED26, MET, MEX3A, MFN1, MGA, MICALL2, MINDY2, MIPEP, MKRN1, MLPH, MMRN1, MMS22L, MON2, MOV10L1, MPLKIP, MPRIP, MRC2, MRPL17, MRPL34, MRPS35, MTHFD2, MTOR, MUC12, MUC16, MUC17, MUC2, MUC4, MUC5B, MUCL3, MVP, MYBPC2, MYCBP2, MYH2, MYL10, MYO15A, MYO18A, MYO1E, MYO6, MYO7A, MYOF, MYOM1, MYOM2, MYRIP, NAGPA, NAPG, NAV3, NBEAL2, NBPF1, NCF4, NCOR1, NCOR2, NDC1, NEB, NECTIN1, NEO1, NEURL1, NEXMIF, NFRKB, NHS, NHSL1, NKTR, NLGN4X, NLRP9, NOC2L, NOD1, NOP56, NOS3, NOTCH4, NPAS4, NPIPB11, NPIPB2, NPR1, NR0B2, NR6A1, NRP1, NRXN1, NSD3, NT5C2, NTN5, NTS, NUCB2, NUDT21, NUP160, NUP210, NUP93, NWD1, NXN, OBSL1, ODAD2, OLA1, OLR1, OPA3, OR10G2, OR1L4, OR2F1, OR2J2, OR2T10, OR4C5, OR5W2, OR6C3, OR6Y1, OR8B8, OR8H2, OSBPL9, OVCH1, OXTR, P2RY14, P2RY8, PADI4, PAGE5, PALS2, PAPPA, PARD6G, PARVA, PATE4, PCDH15, PCDHA1, PCDHA7, PCDHGA6, PCDHGB1, PCK1, PCNX1, PCSK9, PDE2A, PDE3A, PDGFRA, PGM2, PGR, PGRMC2, PHAX, PHLDA1, PI16, PICALM, PIEZO2, PIGC, PIGY, PIK3CA, PIN4, PIP4P1, PIWIL1, PKN1, PLCE1, PLEC, PLEKHG3, PLEKHG6, PLOD3, PLPP3, PLXNA2, PLXNA3, PMM2, PMP22, PMS1, PNLIP, PNLIPRP1, PNPLA2, PNPLA7, PNRC1, POLQ, POLR1E, POLR3E, POLR3K, POLRMT, POP1, POPDC1, POTEI, POTEJ, PPARGC1A, PPFIBP2, PPP1R37, PPP1R3E, PREX1, PREX2, PRICKLE1, PRICKLE2, PRKCH, PRKDC, PRM2, PRPF40A, PRPS1L1, PRR14L, PRR5L, PRSS33, PSG1, PSG8, PTGER3, PTPRH, PTPRO, PUDP, PUS7, QRICH2, RAB3GAP1, RAB3IL1, RAD21, RAG1, RANBP2, RASA2, RBBP4, RBBP7, RBM33, RBM46, RBMXL1, RCOR3, RECK, REELD1, RESF1, RFX6, RFX7, RFXANK, RGL3, RGPD8, RGS8, RIC1, RIMS2, RIMS4, RIPK1, RMP64, RNF111, RNF26, RORC, RP1, RPL26, RPL27A, RPL3, RPP25L, RPS3, RREB1, RUFY1, RUNX1, RUSC2, RUVBL2, RXFP3, RXYLT1, RYR2, SALL3, SAMD15, SAP30, SARS2, SAXO1, SBF1, SCAF1, SCAMP3, SCAMP5, SCAP, SCEL, SCG3, SCN1A, SCN2A, SCN3A, SCN9A, SDAD1, SELENOO, SEMA4B, SEMG1, SENP1, SENP2, SEPSECS, SERPINA3, SETDB2, SETMAR, SFI1, SFPQ, SGSH, SH2B3, SH3GL3, SH3KBP1, SH3RF3, SHANK2, SIDT1, SIGLEC1, SIGLEC7, SIM1, SIM2, SIPA1L1, SKA2, SKOR1, SLAMF9, SLC10A5, SLC1A6, SLC20A2, SLC22A3, SLC22A6, SLC25A2, SLC26A3, SLC26A7, SLC27A3, SLC29A2, SLC2A10, SLC2A5, SLC30A5, SLC38A6, SLC39A11, SLC5A5, SLC7A10, SLC8A1, SLC9A5, SLC9B1, SLCO4A1, SLF1, SMAD6, SMAP1, SMARCA5, SMIM24, SMYD1, SOBP, SORCS2, SOX7, SPAG17, SPANXC, SPEG, SPEN, SPI1, SPIDR, SPTA1, SPTB, SPTBN4, SPTBN5, SRPX, SRRD, SRRM2, SSR4, ST6GAL1, STAB1, STOX2, STRA8, SUCLG1, SUPT16H, SYDE1, SYN1, SYNGAP1, SYT11, SYTL3, TAF1L, TAF4, TAF5L, TAF7L, TAFA2, TARBP1, TAS2R19, TAS2R43, TBC1D2, TBC1D31, TBX20, TBX3, TBXAS1, TCHH, TDRD15, TDRD6, TEAD4, TEKT5, TELO2, TENM1, TET1, TFB2M, TFPI, TG, TGIF2LX, TGM6, THAP4, THOC2, TK2, TLL2, TM9SF4, TMEM121B, TMEM127, TMEM132C, TMEM161A, TMEM255A, TMEM266, TMEM41B, TMEM67, TMF1, TMPPE, TNFRSF12A, TNFSF18, TNIP3, TNKS, TNN, TNPO1, TNRC6A, TOP1, TP53, TPTE2, TPX2, TRA2B, TRAK1, TRERF1, TREX2, TRIM7, TRIML2, TRMT2B, TROAP, TRPC4, TRPM7, TSC1, TSC22D4, TSPAN4, TTBK1, TTC12, TTC21B, TTC3, TTLL8, TTN, TULP2, TVP23C, TYK2, TYMP, UBE2G1, UBE2Q2, UBE2S, UBN1, UBTD1, UGT1A4, UGT3A1, ULBP2, UMODL1, UNC45B, UNC93B1, UNKL, URB2, USH2A, USHBP1, USP10, USP29, USP35, USP7, USP9X, UTP14A, UXS1, VAPB, VAV1, VGLL4, VNN1, VPS13D, VPS28, VPS4A, VPS4B, VPS50, VSIR, VWA8, VWDE, WARS1, WDR1, WDR48, WDR64, WDR97, WDTC1, WIZ, XBP1, XIAP, XK, XKR4, YTHDF3, ZAN, ZAP70, ZBBX, ZBTB7C, ZBTB8A, ZC2HC1A, ZC3H3, ZFP30, ZFP36L1, ZFPM2, ZIC3, ZIM2, ZKSCAN2, ZMAT4, ZNF133, ZNF136, ZNF143, ZNF195, ZNF200, ZNF227, ZNF268, ZNF33B, ZNF358, ZNF440, ZNF451, ZNF469, ZNF521, ZNF543, ZNF544, ZNF572, ZNF611, ZNF662, ZNF7, ZNF711, ZNF805, ZNF808, ZNF891, ZP1, ZRANB3, ZRSR2, ZSCAN29, ZSWIM8

Column: 41523_2022_428_MOESM2_ESM.xlsx-A_Genes_correlated_with_NRI-Ensembl_gene_id
Caption: 826 genes negatively associated with NRI, with an FDR of <20% (Supplementary data file **1**)  Supplemental data set 1
Genes (1570): AAR2, ABCA10, ABCA3, ABCA6, ABCA8, ABCA9, ABCB9, ABCF1, ABHD14A, ABHD14B, ABHD3, ABLIM3, ABRACL, ABT1, ACACB, ACADVL, ACKR3, ACSL4, ACSM1, ACSS2, ACTA2, ACTL6A, ACTR2, ACTR3, ACY1, ADAM23, ADAMDEC1, ADAMTS18, ADAMTSL1, ADAR, ADCK5, ADCY9, ADGRE2, ADH1A, ADH1B, ADH1C, ADIPOQ, ADIRF, AFG3L2, AGR3, AGTR1, AHNAK, AKAP12, AKR1B1, AKR1C2, AKR1C3, AKTIP, ALAS2, ALDH1A2, ALDH1A3, ALDH1B1, ALDH1L1, ALDH4A1, ALDOC, ALG6, ALS2CL, AMT, ANG, ANGPTL7, ANK2, ANKMY1, ANKRD22, ANKRD50, ANKS3, ANLN, ANP32B, AOAH, AOPEP, APBB3, APH1A, APOBEC3A, APOBEC3B, APOL6, APTX, AQP7, ARFGEF3, ARHGAP20, ARHGEF12, ARHGEF17, ARHGEF39, ARL9, ARNT, ARPC5, ARPIN, ARSB, ART3, ASF1B, ASPM, ATAD2, ATF6, ATOH8, ATP11C, ATP1A2, ATP2C1, ATP5F1C, ATP5MC2, ATP6V1A, ATP6V1E2, ATP7B, ATP8B1, ATXN3, AUH, AURKA, AURKB, AVIL, AXIN2, B3GNT5, B4GALNT2, B4GALT1, BAK1, BATF2, BAZ2B, BBOF1, BBS1, BBS4, BCKDHB, BCL11A, BCL6, BIRC5, BLCAP, BLM, BLMH, BMP4, BMX, BNIPL, BRI3BP, BRIP1, BTBD7, BTD, BTF3, BTF3L4, BTG3, BTN2A1, BTN2A2, BUB1, BUB1B, BYSL, C14orf132, C1GALT1, C1QB, C1QC, C1orf116, C4orf36, C6, C6orf136, C6orf62, C7, C8orf34, C9orf40, CA4, CA8, CAB39L, CABCOCO1, CABYR, CACNA1F, CACNA1H, CACNA2D3, CALCOCO1, CALM1, CALML3, CAMK2N1, CAND1, CAPN11, CAPN12, CAPN13, CAPN9, CAPZA1, CASP5, CASQ2, CAV1, CAV2, CAVIN2, CBS, CBX2, CBY2, CCDC15, CCDC170, CCDC178, CCDC190, CCDC24, CCDC3, CCDC43, CCDC59, CCDC68, CCL20, CCL25, CCL26, CCL7, CCL8, CCNA2, CCNB1, CCNB2, CCND1, CCNE1, CCNE2, CCSAP, CD151, CD164L2, CD274, CD300LG, CD302, CD34, CD36, CD38, CD48, CD80, CD83, CD8A, CDC20, CDC25C, CDC5L, CDC6, CDC7, CDCA2, CDCA3, CDCA5, CDCA7, CDCA8, CDH23, CDK10, CDKAL1, CDKN2A, CDKN3, CDS2, CDV3, CEACAM5, CEACAM6, CENPA, CENPE, CENPF, CENPM, CENPO, CENPU, CEP55, CEP70, CES1, CFAP251, CFAP68, CFAP91, CFD, CHAC1, CHAC2, CHAD, CHAF1A, CHAF1B, CHCHD3, CHD9, CHEK2, CHFR, CHGB, CHKB, CHL1, CHPF, CHRD, CHRDL2, CHST1, CIAO2A, CIDEA, CIDEC, CIP2A, CIRBP, CKAP2, CLBA1, CLDN5, CLDND2, CLEC11A, CLEC12A, CLEC14A, CLEC3B, CLIC6, CLTA, CMSS1, CMTM8, CMYA5, CNFN, CNIH4, CNKSR3, CNN1, CNOT7, CNTN4, COA6, COCH, COG2, COG7, COL17A1, COL8A1, COMMD2, COPRS, COPS6, COPZ2, COQ2, COQ6, CORIN, CORO1C, CORO2B, CORO6, COX6B1, COXFA4L3, CPE, CPEB2, CPLX1, CPT2, CPVL, CREM, CRHBP, CRIP2, CRISP3, CROT, CRYL1, CST3, CTAG2, CTDSP1, CTPS1, CTSC, CTSF, CTSG, CTSL, CTSS, CTSW, CTTN, CUL3, CUL4A, CXCL10, CXCL11, CXCL12, CXCL13, CXCL14, CXCR3, CXXC5, CYB5D2, CYBB, CYBRD1, CYGB, CYP2S1, CYP3A5, CYRIB, CYTL1, D2HGDH, DACT1, DALRD3, DAPK1, DAXX, DAZAP1, DBR1, DCX, DDX55, DECR2, DEGS2, DEK, DENR, DEPDC1, DEPDC1B, DET1, DEXI, DHFR, DHRS1, DHRS3, DHRS9, DHTKD1, DHX16, DHX37, DIAPH1, DIP2C, DKC1, DKK4, DLC1, DLEC1, DLK1, DLST, DLX1, DNAAF9, DNAJA1, DNAJB4, DNAJC17, DNALI1, DNASE1, DNASE1L2, DNASE2, DNMT1, DOCK7, DOK4, DONSON, DORIP1, DPH2, DPT, DPYD, DPYSL3, DRC3, DRC9, DRG1, DST, DTL, DTNBP1, DTX1, DTX3L, DUSP11, DUSP2, DYNLRB2, E2F3, E2F7, E2F8, E4F1, EBF3, EBNA1BP2, ECM2, ECT2, EDA, EDAR, EDNRA, EED, EEF1A2, EFCC1, EFEMP2, EFHB, EFHC1, EFNB3, EFTUD2, EGFL6, EGFL7, EHMT2, EID3, EIF2AK2, EIF4B, EIF4EBP1, ELAVL1, EMCN, EML1, EML3, EML4, EMP1, EMX2, ENOSF1, ENTPD3, ENTPD8, EPB41L1, EPHA3, EPN2, EPSTI1, ERCC1, EREG, ERGIC3, ESAM, ESCO1, ESCO2, ESPL1, ETF1, ETS1, ETV7, EXO1, EXOC8, EXOSC3, EZH2, F11R, F13A1, F2R, F2RL2, F2RL3, FAABTP, FABP4, FAF1, FAM110C, FAM219B, FAM234B, FAM43A, FAM89A, FANCB, FANCC, FANCE, FANCG, FANCL, FANK1, FAP, FASLG, FAT4, FAXDC2, FBXL15, FBXL16, FBXO11, FBXO31, FBXO43, FBXO5, FBXW4, FCER1G, FCGR3B, FEN1, FEZ1, FGD5, FGF1, FGF10, FGF20, FGF3, FGFBP1, FGFR3, FGL1, FH, FHIT, FHL1, FHL5, FIGNL1, FIRRM, FIS1, FKBP1B, FKBP5, FKBP7, FKBPL, FLNC, FMO5, FMOD, FNDC11, FNTB, FOLR1, FOXA3, FOXF2, FOXI1, FOXK2, FOXM1, FOXP1, FRMD3, FRMD6, FRY, FSCN2, FSTL3, FTO, FYCO1, FZD4, G3BP1, GABRA3, GALNT10, GALNT15, GALNT18, GART, GAS2L3, GATAD1, GATAD2B, GATM, GBP1, GBP4, GBP5, GCH1, GCNT2, GDPD3, GDPD5, GJA4, GK, GLI4, GLMN, GLRX, GLRX2, GLUD1, GLYAT, GMNN, GNA13, GNB4, GNG11, GNG5, GNL2, GNLY, GNPTG, GOLGA5, GPA33, GPATCH4, GPC1, GPC4, GPD1, GPD1L, GPR156, GPR15LG, GPR65, GPR84, GPRC5A, GPRC5D, GPX2, GPX3, GRAP2, GRB2, GRHPR, GRIN3A, GSTM2, GSTM3, GSTM5, GTF2IRD2, GTF3C5, GTPBP4, GTPBP8, GTSE1, GUCY1A2, GULP1, H1-0, H2BC12, H2BW2, HAGHL, HAP1, HAT1, HAVCR2, HBA2, HBB, HCCS, HCFC1, HCFC1R1, HCK, HDDC3, HDGF, HEATR1, HEMK1, HEPACAM, HERC5, HES1, HES2, HES5, HEYL, HHIP, HIGD1B, HK3, HLA-A, HLA-B, HLA-C, HLA-F, HLA-G, HMGA1, HMGA2, HMGB2, HMGCL, HMGN4, HMMR, HMOX1, HNRNPLL, HOMER3, HOXB2, HOXB3, HOXB4, HOXB5, HOXB6, HOXB8, HOXC6, HOXD1, HOXD3, HOXD4, HOXD8, HPRT1, HPSE, HPX, HRC, HROB, HSF4, HSPA12A, HSPA12B, HSPA14, HSPA4, HSPB1, HSPB7, HSPD1, HSPE1, HTRA1, HTRA4, HYAL1, HYI, ID1, ID3, IFI30, IFI35, IFI44, IFI44L, IFIH1, IFITM5, IFNAR2, IFNG, IFRD1, IFT140, IGF2, IGF2BP2, IGF2BP3, IGFBP4, IGFBP5, IGFBP6, IGFBP7, IGFBPL1, IL12A, IL12RB2, IL15RA, IL20RA, IL21R, IL27, IL27RA, IL2RB, IL32, IL33, IL4I1, ILF2, IMMT, INCENP, INHBB, INMT, INPP4B, IQGAP3, IRF1, IRS1, ISG15, ISG20L2, ISLR, ISOC1, ITGA2, ITGA3, ITGB5, ITSN1, JAG1, JAK2, JAM3, JPT1, KAZALD1, KCNB1, KCNJ10, KCNQ2, KCNT1, KEAP1, KERA, KHDRBS1, KHSRP, KIAA1586, KIF11, KIF14, KIF15, KIF18A, KIF20A, KIF23, KIF2C, KIF4A, KIFC1, KIFC2, KIR2DL3, KIR2DL4, KIR3DL2, KL, KLHDC1, KLHDC7B, KLHL3, KLK11, KLK4, KLRC1, KLRD1, KNL1, KPNA2, KPNB1, KRT1, KTI12, KYNU, LAG3, LAMA2, LAMB2, LAMP3, LAP3, LCP1, LDB2, LDHB, LDHD, LETMD1, LGALS7, LGALS9, LHFPL1, LHFPL2, LHFPL5, LHFPL6, LIG4, LILRB2, LILRB4, LIN7B, LIN9, LIPE, LMNB1, LMNB2, LMNTD2, LMOD1, LMOD3, LMTK3, LPIN2, LRATD1, LRP4, LRP8, LRRC17, LRRC32, LRRC40, LRRC42, LRRC58, LRRC61, LRRC8B, LRRC8C, LSM12, LSM2, LUC7L, LY6H, LYG2, LYPD1, LYSMD2, LYST, LYZ, LZTFL1, MACROH2A1, MAD2L1BP, MAGED2, MAGOH, MAL, MAN2B1, MAN2C1, MANBA, MAOA, MAP1LC3B, MAPK10, MAPK15, MAPK3, MAPK8IP3, MAPKAPK5, MAPT, MARCO, MARS1, MARS2, MAST1, MATN3, MCCC1, MCM10, MCM2, MCM3, MCM4, MCM5, MCM6, MCOLN2, MDC1, MDH1, MELK, MESP2, MEST, METRN, METTL4, MFAP4, MFHAS1, MGLL, MGP, MICB, MIPEP, MKI67, MLF1, MLH3, MLXIPL, MMP1, MMP10, MMP23B, MMP7, MMP9, MMRN1, MND1, MOAP1, MOCS1, MORN3, MOSPD3, MPHOSPH9, MPLKIP, MPP1, MRPL10, MRPL19, MRPL37, MRPL38, MRPL4, MRPL47, MRPL9, MRPS18A, MRPS7, MSANTD3, MSH2, MSH6, MSN, MSRB3, MST1, MSX1, MT1H, MT1X, MTARC1, MTBP, MTHFD1, MTHFD2, MTPN, MUC16, MX1, MXRA7, MXRA8, MYCT1, MYG1, MYH11, MYH7B, MYL3, MYNN, MYOM2, MYRIP, MYT1, NAA80, NAP1L1, NASP, NCBP1, NCK1, NDC1, NDN, NDUFS2, NEBL, NEIL1, NEIL3, NEK2, NEXMIF, NFATC1, NFE2L3, NFKBIE, NHERF2, NICN1, NIPA1, NIPA2, NISCH, NKD1, NKD2, NKG7, NKPD1, NKTR, NMB, NME3, NMI, NMNAT3, NMU, NNAT, NNT, NONO, NOP53, NOSTRIN, NOTCH4, NOTUM, NOX4, NPAS1, NPDC1, NR2F1, NRBP2, NRDC, NSMCE1, NT5C3A, NT5DC2, NTHL1, NTN4, NUAK1, NUBP2, NUDT16, NUDT16L1, NUDT5, NUF2, NUP107, NUP153, NUP205, NUP210, NUP62, NUP85, NUSAP1, NXPH3, NXT2, OAF, OAS2, OAS3, OASL, OIP5, OLFM2, OLFM4, OMD, OPCML, OPLAH, OPTN, OR2B6, OSBPL10, OSBPL11, OSM, OTUD6B, P3H3, P4HA2, PADI3, PAFAH2, PAK1IP1, PALM, PARL, PARP14, PARP9, PARPBP, PARS2, PBDC1, PBK, PCDH18, PCGF6, PCK1, PCLAF, PCMTD2, PCSK5, PCYOX1, PDCD1, PDCD10, PDCD1LG2, PDE1A, PDE5A, PDE8B, PDK4, PDXP, PDZK1, PEAR1, PES1, PFDN6, PFN1, PGF, PGM5, PGS1, PHF19, PHKB, PHLDA3, PIGQ, PIK3AP1, PINK1, PIP, PIP5K1A, PIP5KL1, PIWIL2, PKD1, PKP1, PLA2G7, PLA2R1, PLAA, PLAAT1, PLAC9, PLAT, PLCD4, PLCH1, PLCH2, PLGLB1, PLK1, PLN, PLPP1, PLSCR1, PLXNB1, PMAIP1, PNLIPRP3, PODN, PODXL, POLD1, POLD4, POLQ, POLR1E, PON2, POPDC3, PPARG, PPARGC1B, PPEF1, PPL, PPM1E, PPP1CC, PPP1R12A, PPP1R13L, PPP2CB, PPP2R2C, PPP2R5D, PQBP1, PRB2, PRB4, PRCC, PRDX5, PRELID3A, PRF1, PRICKLE2, PRKAG1, PRKCI, PRKD1, PRKG2, PRND, PRPS1, PRRG2, PRSS21, PRSS27, PRUNE1, PSAT1, PSCA, PSIP1, PSMA3, PSMA4, PSMA6, PSMB2, PSMB4, PSMB8, PSMB9, PSMD11, PSMD12, PSMD14, PSMD2, PSME3, PSME4, PSRC1, PSTPIP2, PTAFR, PTBP2, PTGER3, PTGES3, PTGFR, PTGIS, PTK6, PTPN13, PTPN22, PTPRA, PTPRB, PTPRJ, PTTG1, PXMP4, QARS1, QTRT2, R3HDM1, RAB11FIP3, RAB17, RAB26, RAB27A, RAB3IP, RAB40C, RAB9B, RABAC1, RACGAP1, RAD17, RAD21, RAD51, RAD54B, RAD54L, RAI2, RANBP1, RANBP3L, RANBP6, RAPGEF3, RAPSN, RASGRP1, RASGRP3, RASSF4, RAVER1, RAVER2, RAX, RBBP4, RBBP7, RBL2, RBM15, RBM20, RBM34, RBM5, RBMS3, RBMX2, RCL1, RCN3, RDH5, RERE, RERG, RFC4, RFC5, RFWD3, RFX5, RGS11, RGS17, RGS5, RHBDD2, RHBDF1, RHBDF2, RHBDL1, RHEBL1, RHOJ, RHOT2, RIGI, RIN2, RMI1, RNASE7, RNASEH2A, RNASET2, RNF138, RNF152, RNF39, RNF8, RPH3AL, RPIA, RPL12, RPL13A, RPL15, RPL22, RPL23A, RPL34, RPL37A, RPP40, RPS12, RPS25, RPS29, RPS3, RPS4X, RPS6KA2, RPS9, RPTN, RRAS, RRM1, RRM2, RSAD2, RSL1D1, RTN2, RTN4IP1, RUMY1, RUNX1, RUNX1T1, RUSF1, SAA1, SAP30, SASS6, SATB2, SC5D, SCAND1, SCARA3, SCARA5, SCEL, SCG2, SCGB1D2, SCGB2A1, SCGB2A2, SCML2, SCN3B, SCNN1A, SCUBE2, SDCBP2, SEC24A, SELENOP, SEMA3F, SEMA4B, SEMA5A, SEPHS1, SEPTIN3, SERBP1, SERF2, SERPINA11, SERPINB2, SEZ6L2, SF3A1, SF3B4, SFRP2, SGCD, SGCG, SGO2, SH2B1, SH2D1B, SH3BGRL2, SH3BP1, SH3BP4, SH3D19, SH3GL2, SH3GLB2, SHE, SIGLEC10, SLAMF7, SLAMF8, SLBP, SLC14A2, SLC16A5, SLC1A3, SLC20A2, SLC22A17, SLC23A3, SLC24A2, SLC25A19, SLC25A20, SLC25A5, SLC26A3, SLC26A6, SLC2A10, SLC2A14, SLC33A2, SLC39A6, SLC39A8, SLC44A4, SLC44A5, SLC4A1AP, SLC52A1, SLC6A9, SLC7A2, SLC7A7, SLC7A8, SLF1, SLIT2, SLIT3, SLITRK6, SMAD3, SMARCA2, SMARCA4, SMARCA5, SMC4, SMG5, SMNDC1, SMOC2, SMU1, SNAPC3, SNRPC, SNRPD1, SNRPF, SNRPG, SNX10, SNX7, SOAT1, SOD3, SORBS1, SORL1, SOX7, SP5, SPA17, SPAG5, SPAG7, SPANXC, SPARCL1, SPAST, SPATA22, SPATA7, SPC24, SPC25, SPG7, SPHK1, SPINK5, SPRR1A, SPRR1B, SPRR2B, SPRR2D, SPRR2F, SPRR2G, SPRR3, SPRY1, SPRY2, SPRYD3, SPTBN5, SRARP, SRPK1, SRPX, SRRM2, SSH3, SSX2IP, ST6GALNAC1, ST6GALNAC6, STARD10, STARD7, STAT1, STAT3, STIL, STK11IP, STK31, STK32B, STK36, STMN1, STN1, STOML1, STX11, STXBP1, SUB1, SUGCT, SULF2, SULT2B1, SUMO2, SUSD2, SUV39H1, SUZ12, SVEP1, SYN2, SYT1, SYTL1, TACC3, TAF2, TAF4B, TAF5, TAP1, TAP2, TAPBP, TARS1, TASP1, TAT, TATDN1, TBC1D20, TBC1D24, TBC1D31, TBCCD1, TBX15, TBX2, TBX21, TCEAL7, TCF19, TCF4, TCP1, TCP11, TDO2, TDRD10, TDRD7, TFDP1, TFF3, TFPI, TFRC, TGFB1I1, TGFB3, THBS4, THRSP, THSD1, THSD4, TICRR, TIFAB, TIMM44, TIMM8A, TIMP1, TIMP3, TIMP4, TIPRL, TK1, TK2, TKFC, TLCD4, TLE1, TLL1, TLR1, TLR8, TM7SF2, TMED3, TMEM115, TMEM131L, TMEM134, TMEM178A, TMEM256, TMEM38B, TMEM42, TMEM45B, TMEM63A, TMEM88, TMEM91, TMOD1, TMPO, TNF, TNFAIP3, TNFRSF10B, TNFRSF9, TNFSF13B, TNMD, TNN, TNNC1, TNNT3, TNS2, TOMM40L, TOP2A, TOPBP1, TOR3A, TP53I13, TPMT, TPX2, TRAFD1, TRAK1, TRAK2, TRAPPC6A, TRIM13, TRIM26, TRIM29, TRIM38, TRIM47, TRIM69, TRIM7, TRIP11, TRMT10C, TROAP, TRPM4, TRPT1, TSACC, TSC2, TSLIG3A, TSPAN31, TSPAN5, TSPAN9, TTC8, TTK, TTLL3, TUBB, TUBB1, TUBG1, TXNDC9, TYK2, TYMS, U2AF1, UACA, UBD, UBE2C, UBE2J2, UBE2L6, UBE2T, UHMK1, UHRF2, UNG, UQCC2, UQCRH, USP1, USP13, USP24, UTP11, UTS2, VARS1, VCAM1, VCF1, VCP, VGLL3, VIPR1, VPS13D, VPS28, VPS37D, VPS51, VPS72, VRK2, VSIG2, VSIG8, VTCN1, VXN, WARS1, WBP1L, WDHD1, WDR19, WDR27, WDR49, WDR6, WDR72, WDR76, WDR97, WFDC3, WFS1, WNT2B, WSB2, XPO1, XPO5, XRCC6, XYLT1, YARS1, YBX1, YEATS4, YES1, YPEL2, YPEL3, ZBED4, ZBTB16, ZBTB4, ZBTB9, ZC3H15, ZC3HAV1, ZCCHC14, ZDHHC1, ZDHHC23, ZFAND6, ZFP42, ZFP69B, ZFPM1, ZFTRAF1, ZFYVE21, ZKSCAN1, ZMYND10, ZNF133, ZNF140, ZNF165, ZNF184, ZNF205, ZNF211, ZNF225, ZNF25, ZNF354A, ZNF423, ZNF517, ZNF655, ZNF662, ZNF672, ZNF688, ZNF695, ZNF704, ZNF714, ZRANB1, ZSWIM5, ZWINT, ZZZ3
